Gene lists read by software from the paper's tables and supplementary files (Rummagene). Names were converted to human gene symbols, whatever the organism studied; row order is not kept.

Genes (5): P2RX5, P2RX7, P2RY1, P2RY11, P2RY2
Column: v1.xml-Table_1-Receptor

Paper: PMC4315766
